Gene lists read by software from the paper's tables and supplementary files (Rummagene). Names were converted to human gene symbols, whatever the organism studied; row order is not kept.

Genes (13): KMT2A, ZSCAN9, PPFIA4, ITGA8, TTN, PPFIA3, PTPRJ, UFL1, PPFIA1, PTPRF, HSF4, PTPRS, CPB2
Column: v1.xml-Table_1-GeneName

Paper: PMC3156852
